Paper: PMC11823165
Source: Rummagene, which extracts columns of genes from supplementary tables. Genes are given as human symbols even where the study used another organism, and not in the table's order.

Column: 40478_2024_1922_MOESM2_ESM.xls-Suppl_Table_S2-Custom_panel_gene_list_hg19
Genes (21): ACTN4 ACVR1 AGK AKT1 AKT2 AKT3 AMER1 ANTXR2 APC ARAF ARID1A ARID1B ARID2 ASXL1 ATM ATRX AXIN1 AXIN2 BCOR BCORL1 BEND2

Column: 40478_2024_1922_MOESM2_ESM.xls-Suppl_Table_S2-Unnamed_1
Genes (23): BRCA1 BRCA2 BRD2 BRD3 BRD4 CCDC6 CCND1 CCND2 CCND3 CCNE1 CDH1 CDK12 CDK4 CDK6 CDKN1A CDKN1B CDKN1C CDKN2A CDKN2B CDKN2C CHD7 CHEK2 CIC

Column: 40478_2024_1922_MOESM2_ESM.xls-Suppl_Table_S2-Unnamed_2
Genes (19): CREBBP CTDNEP1 CTNNB1 DAXX DDIT3 DDX1 DDX31 DDX3X DEPDC5 DICER1 DROSHA DUT EED EGFR ELAVL2 ERBB2 ETV1 ETV4 EZH2

Column: 40478_2024_1922_MOESM2_ESM.xls-Suppl_Table_S2-Unnamed_3
Genes (21): FBXW7 FGFR2 FGFR3 FGFR4 FOXF1 FOXO1 FOXO4 FOXR2 FRS2 FUBP1 FXR1 GFI1 GFI1B GLI2 GNA11 GNAQ GNAS GTF2H3 H3-3A H3-3B HDAC2

Column: 40478_2024_1922_MOESM2_ESM.xls-Suppl_Table_S2-Unnamed_4
Genes (24): H3C14 H3C2 H3C3 HDAC9 HRAS IDH1 IDH2 IGF1R IGF2 JMJD1C KDM4D KDM5A KDM5B KDM5C KDM6A KDM6B KDR KIT KLF4 KMT2B KMT2C KMT2D KRAS LDB1

Column: 40478_2024_1922_MOESM2_ESM.xls-Suppl_Table_S2-Unnamed_5
Genes (21): LMX1B LRP1B MAML3 MAP2K1 MAP2K2 MAP3K1 MDM2 MDM4 MET MITF MLH1 MNAT1 MSH2 MSH4 MSH6 MTOR MYB MYBL1 MYCN MYOD1 NDRG1

Column: 40478_2024_1922_MOESM2_ESM.xls-Suppl_Table_S2-Unnamed_6
Genes (20): NDRG2 NF1 NF2 NFKBIA NOTCH1 NOTCH2 NPHS1 NPHS2 NRAS NTRK2 NTRK3 OTX2 PBRM1 PDGFRA PHOX2B PIK3CA PIK3R1 PKHD1 PLCG1 PMS1

Column: 40478_2024_1922_MOESM2_ESM.xls-Suppl_Table_S2-Unnamed_7
Genes (22): PMS2 PPM1D PRDM14 PRKAR1A PTCH1 PTCH2 PTEN PTPN11 PTPRB PTPRD QKI RAD50 RAD51B RASA1 RB1 RELN RPA1 RPS6KB1 SETD2 SMARCA2 SMARCA4 SMARCB1

Column: 40478_2024_1922_MOESM2_ESM.xls-Suppl_Table_S2-Unnamed_8
Genes (21): SMARCD1 SMARCD2 SMARCE1 SMC1A SMO SNCAIP SRGAP3 STAG2 SUFU SUZ12 TBR1 TCF12 TCF4 TERT TFEB TP53 TRAF7 TRPC4 TSC1 TSC2 TTYH1

Column: 40478_2024_1922_MOESM2_ESM.xls-Suppl_Table_S2-Unnamed_9
Genes (8): USP51 USP6 VHL WT1 XRCC4 XRCC5 ZC3H7B ZMYM3

Column: 40478_2024_1922_MOESM2_ESM.xls-Suppl_Table_S5-EnsemblID
Genes (222): ABCC3 ACAN ACOT9 ADAMTSL1 ADCY9 ADGRE1 ADRA1A ADRB2 AGAP2 AGO2 AIFM3 AMDHD2 ANKRD20A1 ANKRD29 ANXA1 ARAP1 ASPA ASXL1 ATP6V1G2 AZGP1 BCL6 BCL9 BMERB1 BMP2K C1QL1 CADPS CALCOCO1 CASZ1 CCR1 CCR5 CD109 CD300C CD37 CD48 CD6 CD8A CD8B CDK19 CHD7 CHIT1 CHST1 CLIC2 CNIH2 COL4A5 CPEB1 CPNE2 CPPED1 CROT CXXC4 CYB561A3 DACT3 DCAF16 DCHS2 DDT DENND2D DGAT2 DLD DMWD DNM1 DOCK2 DOCK8 DOK1 EFNB3 ENTPD1 EOMES EPHB1 ETNPPL F8 FAT2 FGD2 FGD3 FOXB1 FRRS1 FXYD6 FZD8 GAPT GJA1 GPCPD1 HEATR5A HEY2 HFE HIF3A IGSF6 IKZF1 ILF3 INS-IGF2 IRF5 ITGA6 ITGAM ITGAX ITGB7 ITK JAML KANK4 KCNC4 KCNJ5 KCNK13 KCTD1 KCTD13 KIF19 KIF3C LAMB3 LDLRAP1 LIPA LMTK3 LPCAT2 LRFN4 LRRC8A LTC4S LYL1 MAL MANBA MAP2 MARCHF1 MEGF11 MEIS3 MELTF MIIP MPEG1 MPO MSL1 MT1G MTCP1 NBPF12 NCKAP1L NDUFA3 NLGN2 NLRP3 NPAS2 NPIPA1 NPL NQO1 NRCAM NUMBL OR2B11 PAFAH2 PCED1B PCSK1N PGM5 PIGR PRAF2 PRMT5 PRRT1 PTAFR PTGDR PTGS1 PTP4A3 RAB15 RAI1 RASSF3 RBPJ RENBP REPS2 RGS18 RHPN1 RIMBP3 RNF24 RTN4RL2 SCN3A SCN7A SDSL SETD5 SGMS2 SH3BP4 SHROOM4 SIGIRR SLC12A9 SLC13A3 SLC18A3 SLC22A6 SLC25A45 SLC37A2 SLC7A11 SLITRK5 SMOC1 SNX1 SOAT1 SORCS2 SPATA12 SPATA18 SPECC1L SPX SUSD1 SYCE1L SYK SYNE2 SYNGAP1 SYPL1 TANGO2 TC2N TENT4B TFEC TGFBR1 TIFAB TLR5 TMIE TNF TNFRSF10C TPD52 TRAF3IP3 TRH TRPM2 TTYH1 UCP2 UHRF1 UNC5A USP54 VANGL2 VAV1 VNN1 VNN2 WASF1 WDFY4 WNT5B YPEL4 ZBTB7C ZC3H11A ZC3H12D ZNF462 ZNF609 ZNF649 ZNF708

Column: 40478_2024_1922_MOESM2_ESM.xls-Suppl_Table_S5-hgnc_symbol
Genes (223): ABCC3 ACAN ACOT9 ADAMTSL1 ADCY9 ADGRE1 ADRA1A ADRB2 AGAP2 AGO2 AIFM3 AMDHD2 ANKRD20A1 ANKRD29 ANXA1 ARAP1 ASPA ASXL1 ATP6V1G2 AZGP1 BCL6 BCL9 BMERB1 BMP2K C1QL1 CADPS CALCOCO1 CASZ1 CCR1 CCR5 CD109 CD300C CD37 CD48 CD6 CD8A CD8B CDK19 CHD7 CHIT1 CHST1 CLIC2 CNIH2 COL4A5 CPEB1 CPNE2 CPPED1 CROT CXXC4 CYB561A3 DACT3 DCAF16 DCHS2 DDT DENND2D DGAT2 DLD DMWD DNM1 DOCK2 DOCK8 DOK1 EFNB3 ENTPD1 EOMES EPHB1 ETNPPL F8 FAT2 FGD2 FGD3 FOXB1 FRRS1 FXYD6 FZD8 GAPT GJA1 GPCPD1 HEATR5A HEY2 HFE HIF3A HYDIN IGSF6 IKZF1 ILF3 INS-IGF2 IRF5 ITGA6 ITGAM ITGAX ITGB7 ITK JAML KANK4 KCNC4 KCNJ5 KCNK13 KCTD1 KCTD13 KIF19 KIF3C LAMB3 LDLRAP1 LIPA LMTK3 LPCAT2 LRFN4 LRRC8A LTC4S LYL1 MAL MANBA MAP2 MARCHF1 MEGF11 MEIS3 MELTF MIIP MPEG1 MPO MSL1 MT1G MTCP1 NBPF12 NCKAP1L NDUFA3 NLGN2 NLRP3 NPAS2 NPIPA1 NPL NQO1 NRCAM NUMBL OR2B11 PAFAH2 PCED1B PCSK1N PGM5 PIGR PRAF2 PRMT5 PRRT1 PTAFR PTGDR PTGS1 PTP4A3 RAB15 RAI1 RASSF3 RBPJ RENBP REPS2 RGS18 RHPN1 RIMBP3 RNF24 RTN4RL2 SCN3A SCN7A SDSL SETD5 SGMS2 SH3BP4 SHROOM4 SIGIRR SLC12A9 SLC13A3 SLC18A3 SLC22A6 SLC25A45 SLC37A2 SLC7A11 SLITRK5 SMOC1 SNX1 SOAT1 SORCS2 SPATA12 SPATA18 SPECC1L SPX SUSD1 SYCE1L SYK SYNE2 SYNGAP1 SYPL1 TANGO2 TC2N TENT4B TFEC TGFBR1 TIFAB TLR5 TMIE TNF TNFRSF10C TPD52 TRAF3IP3 TRH TRPM2 TTYH1 UCP2 UHRF1 UNC5A USP54 VANGL2 VAV1 VNN1 VNN2 WASF1 WDFY4 WNT5B YPEL4 ZBTB7C ZC3H11A ZC3H12D ZNF462 ZNF609 ZNF649 ZNF708

Column: 40478_2024_1922_MOESM2_ESM.xls-Suppl_Table_S14-Gene
Genes (22): ARID2 BRAF BRCA2 CDK4 CIC DEPDC5 ERBB2 FGFR2 IGF1R KDM6B KDR KLF4 KMT2C LRP1B MAP2K1 MSH6 NDRG2 NF1 PHOX2B PKD1 PTCH1 RELN
